Source: Rummagene, which extracts columns of genes from supplementary tables. Genes are given as human symbols even where the study used another organism, and not in the table's order.

Genes (14): ACTBL2 APBB2 CX3CR1 EPB41L4B G0S2 GPR26 GSTM4 HES1 KIAA0040 KMT5B KRTAP16-1 LYPLA2 SLC4A10 TCAIM
Column: bsr-39-bsr20190364.nxml--Gene_symbol
Caption: 0.99. The details of the source lncRNAs and their corresponding genes are described in **Table 4**  LncRNA–mRNA network analysisROS1CD276-IRX2OR9Q2

Paper: PMC6722491
